Paper: PMC8071658
Source: Rummagene, which extracts columns of genes from supplementary tables. Genes are given as human symbols even where the study used another organism, and not in the table's order.

Column: main.nxml--Gene_FHAA
Caption: Patients were screened for complement dysregulation using functional (Figure 1) and genetic tests (**Table 2**)  The phenotype of patients carrying rare variants (MAF <0.1%) in complement genes or FHAAsaC3CFICFHR5FHAACFHCD46THBD
Genes (6): THBD CFHR5 CFH CFI C3 CD46
